Paper: PMC5656329
Gene lists read by software from the paper's tables and supplementary files (Rummagene). Names were converted to human gene symbols, whatever the organism studied; row order is not kept.

Column: pgen.1007051.s001.docx-0-Gene_Symbol
Caption: (LC-MS). A significant number of CAP-D3 peptides were identified by LC-MS (Fig 3A and **S1 Table**)  Putative CAP-D3 interactors, as determined by CAP-D3 immunoprecipitation in HT-29 cells and subsequent mass spectrometry.Putative interactors are listed in order of binding partners exhibiting the highest total spectral counts. Each protein identified is further described by its gene symbol and GeneInfo Identifier (GI) number. The number of unique peptides is shown for each protein identified under both the low and high salt lysis conditions.(DOCX)  Click here for additional data file
Genes (164): RPL21 M6PR RPL18A DPM1 TRIM4 ATL2 PGAM5 MLEC NDUFB9 RPS10 RPS3 ATP5F1B HCCS EEF1B2 SYPL1 RAB1A COX4I1 RAB21 BAX RAB5C RPL27A SPCS2 STX7 NAPA DLAT GAPDH MYL6 PSMC6 CYB5B ATP6V0D1 EEF2 RPN1 PSMC4 UQCRC2 RAB35 CCT3 PSMC5 HMOX2 PUF60 NCAPG2 SRPRB TMEM33 SPCS3 OCIAD1 RPL13 COX5B ATP5F1C SDHA RPL14 GPX8 DDOST DBT RPL8 NDUFB10 PGRMC1 MYL12B RPL7A RALA MGST1 TOR1AIP1 STX12 FLG2 NDUFS8 COX5A ATAD3A SLC25A5 EPRS1 RAB6A MYOF ATP5F1A DERL1 PTPN1 TPD52L2 DLD SCAMP1 YBX1 TOMM70 STOML2 SDHB FAM3C H3-3B RPLP1 HLA-C FAM162A TMED9 FLG RPL13A TGM3 VDAC1 DERA SYNGR2 DNAJC13 SMC4 RAB10 EMC8 RPS7 HSPB1 RPS13 EEF1D RAB3D UQCRFS1 CASP14 SFXN1 APMAP NAMPT CYB5R3 DNAJA3 PSMD10 RPS2 ADRM1 RBMXL1 RAB18 RPL17-C18orf32 SSR1 ATP5PB CYC1 RPL30 PSMC2 SEC22B OGDH RPL24 PSMC1 EMC2 RAB1B RPL18 PDHX RPS8 HSPA8 MYH9 TUBA4A EEF1G SNRNP200 PDHB SBSN RPL26 ACBD5 RPL10 UQCRC1 BAG2 ATP5PO RPL15 RPS15 PDHA1 EEF1A1 CAPZA1 VAMP3 FKBP11 RDH11 NCAPD3 SLC25A1 SRSF1 RPL7 RPLP2 DDX5 DSC3 RPS5 RPL34 POLR2C RAC1 RPS9 VDAC2 RPS3A CYB5R1 VDAC3
